Gene lists read by software from the paper's tables and supplementary files (Rummagene). Names were converted to human gene symbols, whatever the organism studied; row order is not kept.

Genes (6): MYLK2, DLG2, DCC, DSCAML1, SHTN1, BCL2L1
Column: v1.xml-Table_3-MAPPED_GENE

Genes (18): DDN, SHISA9, FADS2, SRPK2, MYO18A, SHC4, TFAP2B, RSRC1, GMIP, DCC, SPATA33, L3MBTL2, PRPF3, NCMAP, HDAC4, GNA12, GLT8D1, SLC39A8
Column: v1.xml-Table_5-MAPPED_GENE

Genes (106): LMO2, TMEM258, RSRC1, GRM7, EXD2, WNT3, TTC12, H1-5, ARHGEF10L, SHISA9, EXD3, OPCML, SYT13, DENND1B, ESR1, FHIT, GMIP, AK9, CRB1, TCF4, WWOX, NCAM1, HOXA11, SEMA6D, PLCG1, CYP17A1, SERPINA1, TOX, PADI1, SCAND3, PRPF3, CACNA1E, MYH15, RBKS, ATP5MG, LOC124905403, MAML3, MS4A13, ZNF184, LINC02210-CRHR1, PFDN1, DGKB, SYNPR, DPY19L3, MYO18A, CNOT4, FAM222A, SLC39A8, GNA12, DCLK2, RSPH14, DNAH11, NAV3, PIPOX, NBAS, H2BC15, LRFN5, GRK5, PANK3, YLPM1, RPS6KA2, SOX6, TFAP2B, HDAC4, MAP2K3, STK24, KSR2, SLC25A12, ARHGAP15, FGF5, DCC, PKLR, L3MBTL2, CAPZA1, ERC2, ERBB4, BRINP3, ULK4, FARP1, PER1, SRPK2, LINGO1, ERLEC1, EML1, DAG1, ALG8, MAPT, RAB27B, RTN1, UBE4A, EYS, FIG4, SPATA33, FADS2, EP300, PCDHA1, GLT8D1, SHC4, WARS2, ZMYND8, NCMAP, TWIST1, CRTAP, SGCZ, TUBGCP6, MYH13
Column: 41398_2026_4299_MOESM4_ESM.xlsx-Sheet1-Unnamed_5

Genes (33): ATF6, WNT3, SCN2A, PIK3CA, CTSB, MYLK2, SLC41A1, CTC1, SLC39A8, LINC02210-CRHR1, SV2C, CRLS1, STH, RIMS2, CCT3, SLCO1B3, DDRGK1, PRDM15, NUCKS1, PPP6R2, MCCC1, DCST2, DLG2, PARP9, ITPKB, TMEM229B, WDHD1, ELOVL7, AACS, NSF, NDUFAF2, GAK, RAB29
Column: 41398_2026_4299_MOESM6_ESM.xlsx-Sheet1-Unnamed_5

Genes (103): LOC124902508, MCTP2, GABRA2, HPCAL4, NBAS, SLC1A5, RSRC1, TMEM170B, PRPF3, BSN, HS6ST3, GPR135, PRKD1, BMPR1B, GLT8D1, TET2, TPX2, GMIP, DCC, SLC39A8, CRYGC, PTPRO, SPATA7, L3MBTL2, CSMD2, RHOA, LONRF2, NR1D2, TCF4, CTNNA2, TOX, TFAP2B, SOX5, CPEB1, ZNF407, PTCH1, SEMA3A, PKD1L3, DDN, NCOA2, CFAP221, MAN2A2, TFDP2, FADS2, PARPBP, SPOCK1, CPSF6, DAB1, SPATA33, WNT3, MICAL2, BANK1, SIPA1L2, NRGN, ESR1, ARHGEF3, SEMA6D, ABI1, CDC42, ZNF544, CYP20A1, SEPTIN3, CCDC24, PEF1, SORCS2, KDM4A, NFIX, ST3GAL3, SHISA9, ZFHX3, SDK1, FOXO6, RPL15, SV2C, EFNA5, CALN1, METTL13, DACH1, ZIC4, PDE7A, GIGYF2, ZNF521, EFL1, HBEGF, HDAC4, PTPRF, TTC29, RBFOX1, ZNF362, GPR139, NKX2-1, NDUFA2, OTX2, ZDHHC14, CDH13, BMP7, S1PR3, BCL2L1, MYO18A, RAB19, GAB4, SHTN1, SRPK2
Column: 41398_2026_4299_MOESM7_ESM.xlsx-Sheet1-Unnamed_5

Genes (71): SORBS2, DPP6, MKI67, SDCCAG8, XPNPEP3, TMEM258, UBAP2, OSBP2, RASGRF2, KMT2D, MYH15, TFAP2B, SPATA33, SNAP91, MYRF, REXO1, TCF3, ANKHD1, PIPOX, SHLD1, HDAC4, SLC39A8, CARF, GLT8D1, GMIP, TLE4, LOC124902508, FER1L6, SLIT3, THBS3, MACROD1, NCMAP, KCNS1, SHC4, PROM1, TACR1, PRSS35, SRPK2, HDAC5, DNAJB4, IQCH, DDN, NAALADL2, RTN1, GSDME, KCNB1, AK5, PRPF3, ZMYND8, MYO18A, SLC12A9, DCC, SOX6, DRD2, SHISA9, L3MBTL2, DYNLRB1, TRIM46, FADS2, MAP2K5, LETM2, RSRC1, STK4, GNA12, FOXO6, ROBO2, PLCL1, ADCY1, RNLS, KCNG1, SPTLC1
Column: 41398_2026_4299_MOESM8_ESM.xlsx-Sheet1-Unnamed_5

Genes (16): RSRC1, MYO18A, SRPK2, L3MBTL2, NUBPL, UBTD2, GMIP, SHISA9, GRHL1, LMO7, TFAP2B, DCC, RHOJ, IPO8, PRKCB, FADS2
Column: 41398_2026_4299_MOESM9_ESM.xlsx-Sheet1-Unnamed_5

Genes (44): LOC124902508, SOX6, SEMA6D, TCF4, SORBS2, GMIP, DCC, NCMAP, SLC39A8, CALN1, PRPF3, CARF, MYO18A, LETM2, SDCCAG8, SEPTIN3, SHISA9, CDC42, ADCY1, ZMYND8, DPP6, SLIT3, FER1L6, TFAP2B, GIGYF2, DDN, RTN1, GLT8D1, SPTLC1, MYH15, TMEM258, HDAC4, SHC4, FADS2, PIPOX, MACROD1, GNA12, L3MBTL2, STK4, WNT3, LINC02210-CRHR1, SRPK2, SPATA33, RSRC1
Column: 41398_2026_4299_MOESM11_ESM.xlsx-Sheet1-Unnamed_5

Paper: PMC13627685
